Paper: PMC6296290
Source: Rummagene, which extracts columns of genes from supplementary tables. Genes are given as human symbols even where the study used another organism, and not in the table's order.

Column: Data_Sheet_1.docx-0-Gene
Caption: Biosystems using an annealing temperature of 63°C and gene-specific primers listed in Supplementary Tables **S1**  Click here for additional data file
Genes (8): PPARG FABP4 GAPDH MLXIPL SREBF1 LPL ANGPTL4 FAS
